Paper: PMC9233509
Source: Rummagene, which extracts columns of genes from supplementary tables. Genes are given as human symbols even where the study used another organism, and not in the table's order.

Column: Supp_TableS3.docx-0-Gene
Caption: in the top 10 CRISPOR-predicted off-target sequences, 5 exonic and 5 intronic, listed in **Supplementary Table S3**  Supplemental data
Genes (7): VEGFC, ZNF521, ABHD12B, PKP1, UBR1, DNAI7, SPON1

Column: Supp_TableS2.docx-0-Supplementary_Table_2_List_of_primers_2
Caption: μM CRISPR-nuclease. The genomic target regions were polymerase chain reaction (PCR)-amplified (primer sequences in **Supplementary Table S2**)  Supplemental data
Genes (10): ZNF521, PKP1, DNAI7, VEGFC, ABHD12B, UBR1, SPON1, GPR143, GAPDH, CDC42BPB
